Paper: PMC8903060
Source: Rummagene, which extracts columns of genes from supplementary tables. Genes are given as human symbols even where the study used another organism, and not in the table's order.

Column: v1.xml-Table_1-Primers
Genes (6): CCR2 IL10 TBP LEPR GAPDH CCR5
